Paper: PMC7131892 (part 134 of 222)
Gene lists read by software from the paper's tables and supplementary files (Rummagene). Names were converted to human gene symbols, whatever the organism studied; row order is not kept.

Column: NIHMS1554664-supplement-Sup_DataSet_4.xlsx-GO_AD_AB-Unnamed_320
Genes (6): ACSL5, CALM3, GLB1, PPARGC1B, SKI, ZFPM2

Column: NIHMS1554664-supplement-Sup_DataSet_4.xlsx-GO_AD_AB-Unnamed_321
Genes (6): DUSP2, GABARAP, GRIP1, SULT1A2, VAV2, VGLL2

Column: NIHMS1554664-supplement-Sup_DataSet_4.xlsx-GO_AD_AB-Unnamed_322
Genes (6): GSTK1, NCK1, NODAL, STX8, TADA3, TAOK1

Column: NIHMS1554664-supplement-Sup_DataSet_4.xlsx-GO_AD_AB-Unnamed_323
Genes (6): CDC25C, ENPP1, FBXO32, MRNIP, PA2G4, SCAND1

Column: NIHMS1554664-supplement-Sup_DataSet_4.xlsx-GO_AD_AB-Unnamed_324
Genes (6): COLEC12, DVL3, FAR1, FPR1, JUNB, PPP1R9A

Column: NIHMS1554664-supplement-Sup_DataSet_4.xlsx-GO_AD_AB-Unnamed_325
Genes (6): ASXL1, DBF4B, DMTN, ELOVL2, GAA, USF1

Column: NIHMS1554664-supplement-Sup_DataSet_4.xlsx-GO_AD_AB-Unnamed_326
Genes (6): C3AR1, GNG3, NEUROD2, PINK1, STC1, SULT1C4

Column: NIHMS1554664-supplement-Sup_DataSet_4.xlsx-GO_AD_AB-Unnamed_327
Genes (6): AZU1, CHSY3, FBXW5, NR2F6, TAL1, ZNF274

Column: NIHMS1554664-supplement-Sup_DataSet_4.xlsx-GO_AD_AB-Unnamed_328
Genes (6): ATF7IP, GNB2, IFNAR2, IL23R, PRMT2, SULT1C2

Column: NIHMS1554664-supplement-Sup_DataSet_4.xlsx-GO_AD_AB-Unnamed_329
Genes (6): CSPG4, DDR2, HDAC3, PAPSS2, SAFB, SV2A

Column: NIHMS1554664-supplement-Sup_DataSet_4.xlsx-GO_AD_AB-Unnamed_330
Genes (6): ACOT6, ADAR, ADIPOR1, PEA15, PSMD1, UTF1

Column: NIHMS1554664-supplement-Sup_DataSet_4.xlsx-GO_AD_AB-Unnamed_331
Genes (6): ACE, HACD2, ID4, PAQR6, SLCO4C1, VANGL2

Column: NIHMS1554664-supplement-Sup_DataSet_4.xlsx-GO_AD_AB-Unnamed_332
Genes (6): CALM3, FOXH1, GSTM2, HINFP, MAPKAPK2, TMEM9B

Column: NIHMS1554664-supplement-Sup_DataSet_4.xlsx-GO_AD_AB-Unnamed_333
Genes (6): DUSP19, HEXA, ITGB2, KAT5, RNF152, SSTR5

Column: NIHMS1554664-supplement-Sup_DataSet_4.xlsx-GO_AD_AB-Unnamed_334
Genes (6): ACSM4, BRSK1, DPP7, S100A12, SELENON, TADA2B

Column: NIHMS1554664-supplement-Sup_DataSet_4.xlsx-GO_AD_AB-Unnamed_335
Genes (6): ALPL, FCRL3, SLC38A9, SMARCC1, TGFA, TSTD1

Column: NIHMS1554664-supplement-Sup_DataSet_4.xlsx-GO_AD_AB-Unnamed_336
Genes (6): FZD5, GABRB1, GBA1, GPX1, SCAI, SH2B2

Column: NIHMS1554664-supplement-Sup_DataSet_4.xlsx-GO_AD_AB-Unnamed_337
Genes (6): ATP1A1, CHID1, GSTA1, INAVA, SQSTM1, ZHX3

Column: NIHMS1554664-supplement-Sup_DataSet_4.xlsx-GO_AD_AB-Unnamed_338
Genes (6): CTBP2, MAML1, NFS1, PROK2, THBD, TIPARP

Column: NIHMS1554664-supplement-Sup_DataSet_4.xlsx-GO_AD_AB-Unnamed_339
Genes (6): ADORA1, DDIT3, GPC5, GSTA2, SRSF2, ZC3H12A

Column: NIHMS1554664-supplement-Sup_DataSet_4.xlsx-GO_AD_AB-Unnamed_340
Genes (6): ARHGAP45, DBF4B, HS3ST5, MED16, NEK10, SNIP1

Column: NIHMS1554664-supplement-Sup_DataSet_4.xlsx-GO_AD_AB-Unnamed_341
Genes (6): DRAP1, EEF1G, HEYL, RACGAP1, SLC26A11, TGFBR2

Column: NIHMS1554664-supplement-Sup_DataSet_4.xlsx-GO_AD_AB-Unnamed_342
Genes (6): CCNL1, HTD2, IST1, NR2F1, TPCN2, UVSSA

Column: NIHMS1554664-supplement-Sup_DataSet_4.xlsx-GO_AD_AB-Unnamed_343
Genes (6): CAMK2N1, H2AZ1, RUVBL1, SPNS3, THTPA, UCN

Column: NIHMS1554664-supplement-Sup_DataSet_4.xlsx-GO_AD_AB-Unnamed_344
Genes (5): ANXA2, BASP1, MAPKAPK2, PGRMC2, SPDYA

Column: NIHMS1554664-supplement-Sup_DataSet_4.xlsx-GO_AD_AB-Unnamed_345
Genes (5): AP2A2, FZD5, IL15, PRKCD, SOX11

Column: NIHMS1554664-supplement-Sup_DataSet_4.xlsx-GO_AD_AB-Unnamed_346
Genes (5): GPC6, ITGA2, MST1R, PAWR, TGFBR2

Column: NIHMS1554664-supplement-Sup_DataSet_4.xlsx-GO_AD_AB-Unnamed_347
Genes (5): CASP3, DUSP7, TGIF1, TRAT1, VPS33B

Column: NIHMS1554664-supplement-Sup_DataSet_4.xlsx-GO_AD_AB-Unnamed_348
Genes (5): CADPS, CARTPT, PRKD1, TBL1XR1, TLR3

Column: NIHMS1554664-supplement-Sup_DataSet_4.xlsx-GO_AD_AB-Unnamed_349
Genes (5): AP3M1, RICTOR, SOX12, SPDYA, TERT

Column: NIHMS1554664-supplement-Sup_DataSet_4.xlsx-GO_AD_AB-Unnamed_350
Genes (5): CAMK2N2, CGAS, DMAP1, SPPL2C, TLR3

Column: NIHMS1554664-supplement-Sup_DataSet_4.xlsx-GO_AD_AB-Unnamed_351
Genes (5): CDC25A, CDK5, CREBRF, TCN2, ZNF366

Column: NIHMS1554664-supplement-Sup_DataSet_4.xlsx-GO_AD_AB-Unnamed_352
Genes (5): ATP6V0A2, HCN1, RICTOR, SYK, TAF7

Column: NIHMS1554664-supplement-Sup_DataSet_4.xlsx-GO_AD_AB-Unnamed_353
Genes (5): ADCY1, ANKRA2, STOX1, TMEM179B, ZBTB18

Column: NIHMS1554664-supplement-Sup_DataSet_4.xlsx-GO_AD_AB-Unnamed_354
Genes (5): ANKFY1, CIITA, DACT2, HNF4G, RET

Column: NIHMS1554664-supplement-Sup_DataSet_4.xlsx-GO_AD_AB-Unnamed_355
Genes (5): FRS2, IL31RA, LAMP1, MED30, SERTAD2

Column: NIHMS1554664-supplement-Sup_DataSet_4.xlsx-GO_AD_AB-Unnamed_356
Genes (5): CDK5, CITED4, NAB2, SPIDR, TPCN1

Column: NIHMS1554664-supplement-Sup_DataSet_4.xlsx-GO_AD_AB-Unnamed_357
Genes (5): AGRN, ALX1, GPER1, GREM1, YWHAZ

Column: NIHMS1554664-supplement-Sup_DataSet_4.xlsx-GO_AD_AB-Unnamed_358
Genes (5): FOLR2, LAMTOR4, NKX3-1, NRIP1, SYK

Column: NIHMS1554664-supplement-Sup_DataSet_4.xlsx-GO_AD_AB-Unnamed_359
Genes (5): ANKRD2, GJB2, GPRC5B, NPM1, PRELP

Column: NIHMS1554664-supplement-Sup_DataSet_4.xlsx-GO_AD_AB-Unnamed_360
Genes (5): CASP7, CRK, NHLRC3, SIAH2, SPRED1

Column: NIHMS1554664-supplement-Sup_DataSet_4.xlsx-GO_AD_AB-Unnamed_361
Genes (5): AVPR1A, BLOC1S2, METTL3, MTA1, NOD2

Column: NIHMS1554664-supplement-Sup_DataSet_4.xlsx-GO_AD_AB-Unnamed_362
Genes (5): BAG5, BTRC, IGF2, NKX2-5, TMEM63A

Column: NIHMS1554664-supplement-Sup_DataSet_4.xlsx-GO_AD_AB-Unnamed_363
Genes (5): CD300A, FRS2, GABRB3, PRTN3, RUVBL2

Column: NIHMS1554664-supplement-Sup_DataSet_4.xlsx-GO_AD_AB-Unnamed_364
Genes (5): BORCS6, HSP90B1, MAPK7, MLST8, SETD3

Column: NIHMS1554664-supplement-Sup_DataSet_4.xlsx-GO_AD_AB-Unnamed_365
Genes (5): MAP4K2, MYO6, PRKCB, SMAD3, TOB2

Column: NIHMS1554664-supplement-Sup_DataSet_4.xlsx-GO_AD_AB-Unnamed_366
Genes (5): AP2A1, GRM5, KMT5A, NKX3-1, PLK1

Column: NIHMS1554664-supplement-Sup_DataSet_4.xlsx-GO_AD_AB-Unnamed_367
Genes (5): ANXA6, MAML2, MAP2K1, PHB1, SMAD3

Column: NIHMS1554664-supplement-Sup_DataSet_4.xlsx-GO_AD_AB-Unnamed_368
Genes (5): GOLGA2, IGF2R, IRS1, MUC1, NOD2

Column: NIHMS1554664-supplement-Sup_DataSet_4.xlsx-GO_AD_AB-Unnamed_369
Genes (5): DYNC1H1, GPRC5B, NR2F2, OR51E2, ROR2

Column: NIHMS1554664-supplement-Sup_DataSet_4.xlsx-GO_AD_AB-Unnamed_370
Genes (5): AFAP1L2, CRK, ENTPD4, TRIM68, UBE2L3

Column: NIHMS1554664-supplement-Sup_DataSet_4.xlsx-GO_AD_AB-Unnamed_371
Genes (5): DPP4, EFNA1, KMT2D, NOD2, WWOX

Column: NIHMS1554664-supplement-Sup_DataSet_4.xlsx-GO_AD_AB-Unnamed_372
Genes (5): ADRB2, BCL9L, GPD1, RAB8A, SERPINB13

Column: NIHMS1554664-supplement-Sup_DataSet_4.xlsx-GO_AD_AB-Unnamed_373
Genes (5): CYP7A1, EEF2, MAP1LC3C, MRTFB, P2RY12

Column: NIHMS1554664-supplement-Sup_DataSet_4.xlsx-GO_AD_AB-Unnamed_375
Genes (5): DDIT4, MAP4K2, SKOR1, SLC29A3, ZEB2

Column: NIHMS1554664-supplement-Sup_DataSet_4.xlsx-GO_AD_AB-Unnamed_376
Genes (5): GLMP, KCTD6, MTF1, ROBO1, SACK1B

Column: NIHMS1554664-supplement-Sup_DataSet_4.xlsx-GO_AD_AB-Unnamed_377
Genes (5): MAP3K2, MLKL, MTOR, NOC2L, STAT3

Column: NIHMS1554664-supplement-Sup_DataSet_4.xlsx-GO_AD_AB-Unnamed_378
Genes (5): CAVIN2, CDK1, NCOR2, PLA2G4F, TECPR1

Column: NIHMS1554664-supplement-Sup_DataSet_4.xlsx-GO_AD_AB-Unnamed_379
Genes (5): DEFA1, FNTA, MAP2K1, MRTFA, UBB

Column: NIHMS1554664-supplement-Sup_DataSet_4.xlsx-GO_AD_AB-Unnamed_380
Genes (5): ADORA2B, P2RY12, RAB12, STAT3, TCF4

Column: NIHMS1554664-supplement-Sup_DataSet_4.xlsx-GO_AD_AB-Unnamed_381
Genes (5): SIN3A, SLC48A1, TNIP2, ZNF136, ZNF16

Column: NIHMS1554664-supplement-Sup_DataSet_4.xlsx-GO_AD_AB-Unnamed_382
Genes (5): AKAP13, GPC2, PTAFR, TLE1, TRIM49

Column: NIHMS1554664-supplement-Sup_DataSet_4.xlsx-GO_AD_AB-Unnamed_383
Genes (5): DRD5, GRM5, MAML3, PLA2G1B, SLC35F6

Column: NIHMS1554664-supplement-Sup_DataSet_4.xlsx-GO_AD_AB-Unnamed_384
Genes (5): CPNE1, PDGFD, ROR2, SND1, WNT10B

Column: NIHMS1554664-supplement-Sup_DataSet_4.xlsx-GO_AD_AB-Unnamed_385
Genes (5): ELANE, FPR2, MGMT, RGS14, VPS16

Column: NIHMS1554664-supplement-Sup_DataSet_4.xlsx-GO_AD_AB-Unnamed_386
Genes (5): FPR1, FSHR, IFI30, PHF2, PTK2

Column: NIHMS1554664-supplement-Sup_DataSet_4.xlsx-GO_AD_AB-Unnamed_387
Genes (5): ALK, HOXC6, PTAFR, TADA3, UBA52

Column: NIHMS1554664-supplement-Sup_DataSet_4.xlsx-GO_AD_AB-Unnamed_388
Genes (5): INSR, NPR1, P2RY6, PLEKHM1, TAF13

Column: NIHMS1554664-supplement-Sup_DataSet_4.xlsx-GO_AD_AB-Unnamed_389
Genes (5): CDK5R2, HINT1, IFNB1, ORM2, TFDP1

Column: NIHMS1554664-supplement-Sup_DataSet_4.xlsx-GO_AD_AB-Unnamed_390
Genes (5): CEBPB, LIMS1, NCOA6, NFAM1, PRNP

Column: NIHMS1554664-supplement-Sup_DataSet_4.xlsx-GO_AD_AB-Unnamed_391
Genes (5): GLMP, IRGM, MALT1, MAP3K2, PDE3A

Column: NIHMS1554664-supplement-Sup_DataSet_4.xlsx-GO_AD_AB-Unnamed_392
Genes (5): AZU1, LDB1, RARG, TXNDC5, YWHAG

Column: NIHMS1554664-supplement-Sup_DataSet_4.xlsx-GO_AD_AB-Unnamed_393
Genes (5): CDH2, KAT5, RASGRP1, SFMBT2, TLR9

Column: NIHMS1554664-supplement-Sup_DataSet_4.xlsx-GO_AD_AB-Unnamed_394
Genes (5): ATF7, DEFA3, ESRRA, MOS, SRA1

Column: NIHMS1554664-supplement-Sup_DataSet_4.xlsx-GO_AD_AB-Unnamed_395
Genes (5): ADCY5, CCL19, DEFA1B, KIF5B, MYCBP

Column: NIHMS1554664-supplement-Sup_DataSet_4.xlsx-GO_AD_AB-Unnamed_397
Genes (5): ADCY6, AP5B1, CAVIN3, MAP3K11, SKOR2

Column: NIHMS1554664-supplement-Sup_DataSet_4.xlsx-GO_AD_AB-Unnamed_398
Genes (5): BORCS8, DAG1, HSBP1L1, NPAS4, SOCS5

Column: NIHMS1554664-supplement-Sup_DataSet_4.xlsx-GO_PD_FB-intersection
Genes (185): ABCA7, ABHD5, ABL1, ACADL, ADGRF5, AGK, AGPS, AK2, ALS2, AP2B1, ATP1A2, ATXN3, BAD, BAIAP2L1, BAIAP3, BAZ1B, BCAT1, BMP2, BRCA1, CD38, CD74, CDC27, CFLAR, CLK1, CLN5, CNTN1, CREB3, CROT, CST4, CTDP1, CTNNA2, CX3CL1, CYP26B1, DBH, DDHD2, DHX29, DICER1, DNAH9, DPM1, DPYSL2, DSG2, DTNBP1, DVL2, ENPP4, EP300, ERCC1, ERCC8, FGF8, FGFR2, FKBP1A, FKBP1B, FKBP4, FNIP2, FOXP1, FYN, GAB2, GABARAPL2, GABRA1, GAL, GCFC2, GCLC, GNAI3, GOPC, GTF2IRD1, HAS1, HECW1, HNRNPC, HSPB6, IFRD1, IGF1, IL20RA, IP6K2, IRAK3, ITCH, ITGA3, ITGA8, ITGAL, JARID2, KDM1A, KMT2E, KRIT1, LASP1, LETMD1, LFNG, LTF, LUC7L, M6PR, MACROH2A1, MACROH2A2, MAD1L1, MAP4K4, MAPK1, MAPK3, MARK4, MATK, ME1, MGST1, MLXIPL, MOV10L1, MRE11, MSR1, MYO3A, NCKAP1L, NDUFAB1, NDUFAF7, NECAB2, NFYA, NGFR, NISCH, NOS2, NR1H4, NRXN3, OGDH, OSBPL7, PABPC1, PAX6, PDE6B, PDK2, PDK4, PHF20, PHF23, PI4K2B, PIK3R2, PKD1, PKP2, PLXND1, POLA2, POLR2J, POMT2, PON1, PPP1R12A, PPP5C, PRDM1, PRKAR2B, PROM1, PSMB1, PSMC4, RAB27A, RAD18, RB1CC1, RBM5, ROCK1, RSF1, SEMA3F, SEMA3G, SETD1A, SLC12A2, SLC1A3, SLC2A13, SLC4A1, SLC7A2, SLC7A9, SOX8, SPAST, SPATA7, SPTLC2, SRCAP, ST6GALNAC1, ST7L, STARD3NL, STK25, STX1B, TAS2R8, TBXA2R, TFPI, TIMP2, TNC, TNK2, TP53BP1, TTLL1, TUBG2, TYROBP, UBA6, UPF1, USH1C, USP13, USP36, UTP18, VCL, VTA1, WNT16, ZFYVE16, ZMYND10, ZPBP, ZRANB1

Column: NIHMS1554664-supplement-Sup_DataSet_4.xlsx-GO_PD_FB-Unnamed_10
Genes (230): AADAC, ABCA7, ABCB5, ABL1, ACAA1, ACADS, ACOD1, ACSM2B, ADAM11, ADIPOR2, AGK, AGO2, AGPS, AIFM2, AK2, ALS2, AP2B1, APH1A, APOE, ARHGAP33, ARID4A, ASPM, ATG5, ATP1A2, ATXN7L3, BCKDK, BID, BIRC3, BRCA1, BRINP1, CALCR, CASP8, CC2D2A, CCL26, CCT4, CD5L, CD74, CDC14A, CDC27, CDKL3, CETP, CFLAR, CHD8, CHPT1, CLEC16A, CREBBP, CRHR1, CSNK2A2, CTNNA2, CUL3, CYLD, CYP26A1, CYP26B1, CYP2W1, CYTH3, DAPK2, DAZAP1, DCN, DDX11, DGKQ, DHX33, DLG1, DNAH11, DNAH5, DNM1L, DNMT3B, DPYSL2, DVL2, DYRK1A, EP300, EPB41L3, ERCC1, ERCC8, ERP44, FCGR2B, FGFR2, FGFR3, FGFRL1, FKBP1B, FOXP1, FYN, FZD3, GAB2, GNAI2, GPR87, HGF, HOXA11, HRC, HSD11B1, HYAL2, IBTK, ICA1, IFT88, IGF1, IRAK3, ISYNA1, ITGA2B, ITGA3, ITPKB, JADE2, KDM1A, KDM7A, KIF1B, KMT2E, KPNA6, KRIT1, L3MBTL2, LGMN, LTF, LUC7L, LXN, LZTS1, MACROH2A1, MACROH2A2, MAP3K9, MAP4, MAP4K4, MAPK1, MAPK3, MARK4, ME2, MRE11, MYCBP2, MYOC, NADK, NCAPH, NDE1, NFATC4, NME1-NME2, NOP58, NOS2, NPHP3, NR1H3, NR1H4, NRXN3, NSUN2, NUCKS1, OGDH, OGFOD2, OSBPL7, OXT, PDE8A, PDK2, PDK4, PDPK1, PFN2, PHF20, PHLPP2, PIK3C2A, PKD1, PKP2, PLEKHA5, PLXND1, PNKP, POLA2, POLR3B, PPM1F, PPP1R15A, PPP1R9B, PPP2R5A, PPP5C, PRKAR2B, PROM1, PRSS8, PSMA4, PSMC4, PTN, PTPRN, PYGM, RBX1, RC3H2, REST, REV3L, RHOA, RNF4, ROCK1, SAMD4A, SCARB1, SEC61A1, SELE, SEMA3G, SESN1, SH3GL2, SKAP2, SKIL, SLC1A3, SLC35B3, SLC45A3, SLC46A2, SLC6A7, SNTA1, SOX8, SPA17, SPATA7, SPI1, SPRTN, SPTLC2, SREBF1, STARD3NL, STRAP, STX4, SYT13, TACR2, TAS2R10, TAS2R8, TBXA2R, TDRD1, TEAD3, TFAP2B, TFPI, TFRC, THRAP3, TINF2, TMC8, TNC, TSG101, UBE3C, UPF1, USH1C, USP33, VCL, VIM, VPS41, VRK1, VRK2, WFS1, WIPI1, WNK1, WNT5A, ZMYND10

Column: NIHMS1554664-supplement-Sup_DataSet_4.xlsx-GO_PD_FB-Unnamed_11
Genes (250): A4GALT, AADAT, AAK1, ABCB4, ABCC8, ABITRAM, ACAA1, ACOX1, ACSM3, ACTB, ADGRF5, ADORA2A, AGO4, AKR1B1, ALDH3A2, AP2B1, AP2S1, APOE, APOL1, AQP3, AQR, ARHGAP44, ASB4, ASF1A, ATG2B, ATXN3, AVP, B4GALNT1, BIRC5, BMP2, BTAF1, C1QTNF3, CALCOCO1, CALCR, CAMK2B, CCAR2, CD274, CD38, CD74, CDC27, CDC42, CEP68, CEPT1, CETP, CHD8, CHMP2B, CLCN3, CLDN18, CRY2, CTF1, CUL3, CUL7, CX3CL1, CYLD, CYTH3, DAPK2, DAZAP1, DAZL, DBH, DCAF11, DCN, DCUN1D1, DDX1, DDX11, DDX20, DEPDC5, DLG1, DNM1L, DPYSL2, DRD2, DRD4, DTNBP1, ECE1, ECHDC1, EED, EFNA3, EP300, ERCC1, ERCC8, ETF1, EXTL3, FAS, FBL, FETUB, FGF8, FGFR2, FKBP1B, FNIP2, FUZ, FYN, GAL, GATA4, GBA1, GBA2, GCFC2, GCH1, GCKR, GOLGA4, GPNMB, GPR87, GRIN2D, GRN, GUCA1A, HDAC4, HEBP2, HGF, HMOX1, HOXA11, HP1BP3, HRC, HSPA5, HSPB1, HSPE1, IBTK, IGF1, INHBA, INPP4A, IPCEF1, ISL1, JARID2, KARS1, KAT8, KDM1A, KIF1B, KITLG, KLHL20, KMT2C, KPNA6, LMAN2L, LMF1, MAEL, MAP2, MAP2K3, MAPK3, MAPRE1, MARK4, ME1, MEOX1, METTL1, MLXIPL, MRE11, MYCBP2, MYH13, MYO16, NCALD, NCKAP1L, NCOR1, NCR2, NDUFAB1, NME1-NME2, NME5, NOS2, NR1H3, NR1H4, NTSR1, OPRM1, OVGP1, PAFAH1B1, PAIP2, PAX2, PDE6B, PDGFB, PDK2, PEX3, PFN2, PHF23, PICALM, PICK1, PKD1, PKP1, PKP2, PLEKHO1, PLXND1, PNLIP, PPM1F, PPP1R9B, PPP2R5B, PPP2R5C, PRDM1, PRKAR2B, PRKCQ, PROM1, PSEN1, PSMA4, PSMC4, PTGS1, PVR, PYGL, RAB27A, RALA, RBX1, RFC2, RNF216, RNF40, ROS1, RPGRIP1, SAMD4A, SCARB1, SETD1A, SH2D2A, SLC13A1, SLC45A4, SMARCD1, SNAPC1, SNCA, SNW1, SOX8, SPAG9, SPAST, SPI1, SPRTN, SRPK1, STAP1, STARD3NL, STAT5A, STK4, STX1B, STX4, SULT6B1, SUMO1, SYNDIG1, TAB2, TAC1, TACR2, TAS2R10, TAS2R7, TBX21, TBX3, TBXA2R, TFAP2B, TFPI, TNFAIP3, TNKS2, TOMM34, TRPM4, TRPV4, TSPO, TULP2, TXNDC12, TXNL1, UBR2, VPS35, WDR62, WIPI1, WNT6, YTHDC2, ZBTB7B, ZC3H3, ZFYVE26, ZMYND10

Column: NIHMS1554664-supplement-Sup_DataSet_4.xlsx-GO_PD_FB-Unnamed_12
Genes (273): ABI2, ABL1, ACAA1, ACACB, ACOX2, ADAM15, AKT3, AP2S1, AP5M1, APOA1, APOA5, ARFGEF1, ASF1A, ASS1, ATP8B1, AUH, B4GALNT1, B4GALT1, BPIFB1, BRCA1, CADPS2, CAMK2A, CASP8, CCL26, CCN1, CD207, CDC27, CDC42, CEACAM1, CERS5, CETP, CHMP4B, CHMP5, CIAPIN1, CLDN7, COX10, CP, CRAMP1, CREB3L1, CREBBP, CRHR1, CROCC, CSK, CX3CL1, CXCL9, CYLD, DCN, DDT, DDX4, DGKQ, DNAJB6, DNAJC25, DNAJC3, DNMT3A, DRD2, DVL1, DVL2, DYRK1A, DYRK1B, EDN1, EGR1, EHD1, EHD2, EIF2B3, ELN, EML1, ENO1, EP300, EPN2, EPN3, ERRFI1, EZH2, FAR2, FCGR2B, FGF14, FGFR2, FKBP1B, FMO1, FMO3, FYN, GAB2, GAL, GALR1, GBF1, GCH1, GLI3, GOPC, GPR87, HAGH, HAVCR2, HDAC9, HGF, HRC, HSD17B6, IFNGR1, IFRD1, IFT88, IGF1, IL23R, INHBA, ISL1, ITCH, ITGAL, ITGB5, ITPKB, JADE1, JAM3, KANSL1, KAT6B, KCNE3, KDM2B, KIF17, KIF1B, KIF26A, LGALS3, LGALS3BP, LGMN, LRCH4, MACROH2A1, MAP3K9, MAP4, MAP4K3, MAPK1, MAVS, MBTD1, MED24, METTL22, MGRN1, MGST1, MIPEP, MKS1, MLH1, MLXIPL, MSH4, MUL1, MUSK, MVP, MYOC, NDUFS1, NFATC3, NFATC4, NLRP2, NPHP3, NSUN2, NTSR1, NUCKS1, OGFOD2, OSBP, OSBPL5, PAFAH1B1, PAX2, PAX6, PCSK6, PDE6C, PDPR, PFN2, PHPT1, PIGF, PIK3CB, PIK3R2, PITPNM2, PKD2, PKM, PLA2G10, PLAU, PLD1, PLEKHG6, PNKP, PNPLA1, POLA2, POLD1, POLR3E, POU2F2, PPIE, PPIF, PPM1A, PPP2R3A, PPP2R5C, PPP3CB, PRDM1, PRKAG2, PRKAR2B, PRKCZ, PSD, PTPRC, PYGB, RAB21, RAB7A, RANBP3, REST, RFC2, RGS10, RHOA, RNF40, ROCK1, SBDS, SCARB1, SDF4, SEMA3G, SFRP1, SGIP1, SH3GL2, SHC1, SIRT1, SLC17A7, SLC1A2, SLC1A6, SLC25A24, SLC26A1, SLC26A4, SLC41A1, SLC4A7, SLC50A1, SNW1, SNX5, SOX8, SPAG9, SREBF1, SS18L2, STAP1, STAU1, STK25, STK3, STN1, STX4, STYK1, SYT7, TACR2, TAL1, TARBP2, TAS2R7, TAS2R9, TELO2, TFAP2B, TFAP2D, TGM1, THRAP3, TIMP3, TMEM175, TNC, TNIP3, TNK2, TNNT1, TP53BP1, TPR, TRPC4AP, TRPM4, TRPV4, TSG101, TSPO, TXN2, U2AF2, UBE2B, UBE3C, UBR2, UFD1, UIMC1, USP13, USP33, UTP3, VAMP4, VCL, VIM, VMP1, VRK2, WWTR1, XPO1, ZBTB7B, ZFP36L1, ZFYVE27, ZFYVE28, ZNF639, ZRANB1

Column: NIHMS1554664-supplement-Sup_DataSet_4.xlsx-GO_PD_FB-Unnamed_13
Genes (274): AACS, ABHD6, ABL1, ACACB, ACAD8, ADORA1, ADORA2A, ANGPT2, AP1M1, AP3D1, APBA3, APOA4, APOA5, ARHGEF2, ARHGEF5, ARL1, AVPR1A, BIRC3, BMP2, BRCA1, CACNA1H, CAMK2A, CASP8, CC2D2A, CCAR1, CCN1, CDC42, CDH1, CDK13, CDKL3, CDKN1B, CEACAM1, CELF4, CELSR3, CHMP4B, CHST4, CLNS1A, CLTCL1, CLU, CNOT1, COLEC11, CRYAB, CTCFL, CTDP1, CTTN, CUL3, CXCL2, CYLD, DDX11, DEK, DHRS2, DHX33, DHX8, DNAI1, DNAJB6, DNM1L, DNMT3A, DSP, DVL1, DYNC1I2, EED, EFNA1, EIF5A, EPHX3, ETFDH, FBN1, FETUB, FGFR1, FKBP1B, FLT1, FNIP2, FOXA1, FSTL4, FYN, GAB2, GABRG2, GALR1, GATA3, GBF1, GCKR, GJC1, GLRB, GNAS, GOPC, GORASP2, GPRC5A, GSTP1, GUCY1B1, H2AX, HADHA, HAGH, HBQ1, HDAC7, HENMT1, HEXB, HIF1A, HIPK2, HMOX1, HRC, HSD17B6, HSD3B7, IFT88, IGF1, IGFBP5, IL6R, INPP5F, INS, IP6K2, ISOC1, ITCH, ITFG2, ITGA2B, ITGA3, IYD, JAM3, JARID2, KAT6A, KIF26A, KIF3C, KMT2C, LIPE, LRRC4, LRRK2, LTF, LZTS1, MACROH2A1, MACROH2A2, MAP2, MAP4K4, MAP4K5, MAPK1, MAPK10, MAPK3, MAPK8IP2, MAPT, MCM10, MCM9, MCOLN1, MDH1, MED24, MEF2C, MOV10L1, MRE11, MSH2, MSH6, MTARC2, MYO10, MYO16, MYOM2, NAGLU, NCAPD2, NDUFAF2, NDUFB4, NHERF4, NMT1, NOS2, NR1H3, NUCB2, NUCKS1, OTUB2, PABPC4, PAX2, PAX6, PCK2, PCNA, PDCD10, PDCD11, PDE6B, PDK2, PDPK1, PFKP, PGLYRP1, PI4K2B, PIK3R2, PITPNM3, PKM, PLAUR, PLD1, PLTP, PLXNB1, PMS1, PNLIPRP3, POLD1, POLD2, POLR2B, POPDC1, PPM1F, PPP1R15A, PPP1R9B, PPP2R2A, PPP2R2C, PPP3CA, PPP3CB, PRDM1, PRKAR1A, PRKAR2B, PRKCZ, PSEN1, PTGS1, PTPN6, PUM2, RAB11FIP3, RABGAP1, RALA, RALBP1, RGS10, RIMS1, RNF126, RNF216, RNF4, RNF40, RPP38, RPS6KB1, SAMD8, SCARB2, SFRP1, SH3BP2, SLC17A7, SLC1A1, SLC26A1, SLC26A3, SLC2A3, SLC60A2, SLC6A16, SMPDL3B, SNCA, SNTA1, SNX17, SPAG9, SPATA7, SPOCK2, SREBF1, STBD1, STRAP, STX7, STYK1, SYVN1, TAS2R3, TAS2R9, TBXAS1, TCIRG1, TCP1, TDRD5, TEAD3, TGFB1, TGFB2, TGFBR2, TIMM50, TNFRSF9, TNK2, TP53, TP53INP2, TREM2, TRIM16, TRIM21, TRPM4, TSC2, TUBA1B, TULP1, UBE2D1, UBN1, UNG, USP36, VEZT, VRK2, WDFY1, XBP1, XPO1, XRCC1, XRN1, YTHDC2, ZFYVE16, ZMYND11, ZNF76

Column: NIHMS1554664-supplement-Sup_DataSet_4.xlsx-GO_PD_FB-Unnamed_14
Genes (283): AAK1, ACACB, ACOD1, ACOT8, ACOX3, ADAM15, ADAMTS9, ALDH3A2, ALDH3B1, ALOX12, AMIGO1, ANLN, AP1M1, APEX1, APOA1, APOA4, APOA5, APOE, ARAP2, ARL3, ARSA, ATXN7L3, AVPR1A, AVPR1B, BAG2, BAX, BCL10, BIRC3, BMP2, BOD1L1, BRAT1, BRPF3, BST1, C2CD2L, CAD, CASP8, CBX7, CC2D2A, CCL22, CCL26, CD9, CDK14, CDKN1B, CELSR3, CENPL, CERS2, CHMP5, CLCA1, CLNS1A, CNN2, CRBN, CRHR1, CSNK2A2, CTDP1, CUL1, CUL3, CX3CL1, CYLD, DBH, DCN, DCT, DDX6, DEK, DENR, DGAT2, DGKG, DHRS3, DLG1, DLG4, DLX3, DMRTC2, DNAAF11, DNM1, DNM2, DPAGT1, DPYSL2, DRD2, DYRK1A, E2F2, ECHDC1, EDEM2, EDN1, EIF2B4, ELOVL7, EP300, EPHB1, EPN1, EPN2, ERCC8, ERRFI1, FGF8, FGFR1, FMO1, FOXP1, FYN, FZD5, G6PC1, GALR1, GAPDHS, GCH1, GGCT, GIPR, GLI3, GNA15, GNB5, GPS2, GRINA, GSS, GSTP1, GTF3C1, HPCA, HSD3B7, HSPH1, IFT172, IGF1, INTS13, IRAK3, ISL1, KCNA1, KCNE3, KHDRBS1, LHB, LMAN1, LTBP1, LTF, MAEL, MAP1LC3A, MAPK1, MAPK10, MAPRE3, MARK4, MDFI, ME1, MECOM, METTL22, MLXIPL, MMP7, MNAT1, MOV10L1, MSH4, MSH6, MYO16, MYO3A, MYO9A, MYOC, N4BP1, NCKAP1L, NDUFB2, NFATC4, NFKBIA, NFYC, NGFR, NHERF2, NHERF4, NOL3, NOP53, NOP58, NSFL1C, NTHL1, OSBPL3, OSBPL8, P2RX7, P2RY12, P4HA1, PDCD1, PDGFB, PDPK1, PDPR, PHF23, PICALM, PKD1, PKM, PKN1, PLAUR, PLTP, PPEF2, PPIP5K2, PPL, PPM1F, PPM1K, PPP2R1A, PPP2R5A, PPP2R5B, PPP2R5C, PPP3CB, PPP5C, PRKAG2, PROM2, PSD, PSEN1, PSME4, PTPN1, PTPRC, PYCARD, QSOX1, RAB21, RAB23, RAB29, RAD18, RALBP1, RANGAP1, RC3H2, RECK, RFC5, RHOA, RIF1, RNF10, ROCK1, ROPN1B, RPP14, RRAGC, SCARB1, SDCCAG8, SEMA3C, SEMA3G, SEZ6, SFRP1, SH2D3C, SHANK3, SIGLEC15, SIRT2, SIX1, SLC11A1, SLC12A2, SLC1A2, SLC1A6, SLC38A7, SLC50A1, SLC6A4, SMARCD3, SNAP29, SNCA, SNRNP70, SNX3, SOX10, SPI1, SRF, STK25, STX4, TAC1, TACC3, TACR2, TAL1, TAS2R3, TAS2R4, TBL3, TDG, TDRD12, TENT4B, TEX261, TF, TFAP2B, TFRC, TLCD3B, TMEM163, TMEM59, TNNC1, TOP2B, TPR, TRPM5, TSPAN13, TUBGCP2, TULP1, TULP2, TXK, TXLNA, UBE2R2, UGGT2, UNC5A, USP13, USP2, VIM, VPS35, WDR1, WDR62, WHRN, WWTR1, XAB2, ZBTB32, ZC3H14, ZFYVE16, ZNF639, ZRANB1

Column: NIHMS1554664-supplement-Sup_DataSet_4.xlsx-GO_PD_FB-Unnamed_15
Genes (253): AASS, ACAA1, ACACB, ACOD1, ACOX3, ACR, ADAP1, ADGRF5, ADORA2A, AK6, ANAPC4, APBA3, APOA4, APOE, APPL2, ARRB2, ATP1A2, ATP5F1D, ATRAID, AVPR1A, AVPR1B, BABAM1, BECN1, BIRC3, BIRC5, BLNK, BMP5, BRCA1, BRPF3, C2CD3, CADPS2, CAPG, CASR, CCDC88A, CCL17, CCR6, CD74, CDC42, CETP, CHMP3, CHMP4B, CHRNA3, CLIP1, CLP1, CMTM1, CNNM4, CNTFR, CRHR1, CST3, CSTA, CTBP2, CUL3, CYB5R3, CYP26A1, DBH, DCBLD2, DCN, DDX11, DDX4, DEPDC1, DERA, DGKQ, DHRS7B, DLG1, DNAJA2, DNM1L, DPEP1, DRC4, DRD2, E2F1, EED, EFNA1, EFNA4, EGLN1, EHD2, EIF2AK4, EPS15, ETV7, FCGR2B, FGFR1, FGFR2, FKBP1B, FUT8, FYN, GATA3, GBA1, GBP1, GLDC, GNAS, GNAT2, GPR157, GSK3B, GTF3C1, HAND1, HDAC4, HIF1A, HIPK3, HMBOX1, HP1BP3, HPCA, HSD3B7, HSPH1, HYAL2, INPP5A, IRF4, ISL1, ITPKB, JAK2, JAM3, KAT2A, KCNIP3, KHDRBS2, KIF3C, KPNA3, LGMN, LIF, LRRK2, LTF, LZTS1, MACF1, MACROH2A1, MAP1LC3A, MAP2K2, MAP3K9, MAP4K3, MAPK3, MAPKAP1, MAPT, MARK2, MDH1, MED1, MEF2A, MGST1, MLYCD, MOV10L1, MSH2, MUL1, MYDGF, MYO1C, MYO3B, MYOG, NDUFB7, NEDD4, NEURL1, NR4A3, NRP1, NSF, NSFL1C, NTN1, P2RX7, P2RY6, PABPC1, PAFAH1B1, PAX2, PDHB, PDPK1, PFKP, PHF20, PICALM, PICK1, PIGG, PIK3CA, PIK3R2, PLAA, PLAUR, PLD6, PLEKHA1, PLK4, PNKP, POLD2, POLR2E, POT1, POU1F1, PPEF2, PPIE, PPP1R15A, PPP1R3D, PPP2R1A, PPP3CB, PPP3CC, PRELID3B, PRKACA, PRKAG2, PRPF19, PSEN1, PSMA4, PTPRC, PTPRU, RAB10, RAB27B, RANBP9, RBX1, RDH11, REST, RHOA, RIGI, RNF7, RPA1, RPH3A, RPS6KA2, RTN4R, SAMD8, SART3, SCP2, SEMA3G, SETD1A, SGIP1, SIX4, SLC1A1, SLC24A1, SLC26A9, SNAP91, SNCA, SPAST, SPI1, SREBF1, STAT5B, STK11, STUB1, SULT2A1, SYT11, TAB1, TAB2, TACR2, TADA1, TAL1, TAS2R4, TAS2R5, TBXA2R, TBXT, TFAP2D, THBS4, TLCD3B, TNIP3, TNK2, TNPO3, TPR, TRPM2, TRPM4, TSC2, TSPO, TTYH1, UBE2I, UGGT1, VAMP4, VASH1, VEGFA, WFIKKN1, YTHDF1, YY1, ZFYVE28, ZPBP, ZRANB3

Column: NIHMS1554664-supplement-Sup_DataSet_4.xlsx-GO_PD_FB-Unnamed_16
Genes (262): ABCC2, ABI1, ABL1, ADCY7, ADORA2A, AKR1B1, AKR1C3, AKT1, AP2S1, AP4E1, APOA1, APOC1, APOE, ARID4A, ARL1, ATP8B4, AVP, AVPR1B, AXIN1, BAX, BCL10, BECN1, BID, BLOC1S6, BMP7, BST2, CADPS2, CBL, CCDC40, CCL20, CCL26, CCN1, CCN3, CCNT2, CDC25B, CDC42, CENPO, CEP76, CHDH, CHIT1, CHMP3, CLDN18, CLTCL1, CTDP1, CTNNA2, CUL1, CUL3, CYB5R3, CYBA, CYLD, DCAF17, DGKI, DICER1, DLG1, DNAJC10, DNM1L, DNM2, DPEP1, DPYSL2, DYNC1I2, EFNA1, EFNA4-EFNA3, EGLN1, EGR1, EIF3E, EIF4G1, ENO1, ENY2, EP300, ERCC2, ERCC8, EZH2, FDFT1, FERMT2, FGF8, FGFR1, FGFR2, FGFR3, FKBP1B, FOXA1, FRS2, FYN, GAD1, GAPDHS, GBA1, GBF1, GCK, GCLM, GJC1, GNAI3, GNB1, GNB5, GNRH1, GPI, GRB10, GREB1L, GUF1, H6PD, HABP4, HDAC4, HES1, HEXB, HGF, HIBCH, HIF1A, HIP1, HSPD1, HYAL2, IFT74, IL12RB1, ILDR2, INPP5F, IPO5, ITK, KAT2A, KAT2B, KAT6B, KCNE3, KLHL20, KPNB1, LIMA1, LMAN1, LTF, MAEL, MAP1LC3A, MAP4, MAP4K4, MAPK3, MAPRE1, MARCO, MAVS, MBD3, MGST1, MLXIPL, MMP25, MOV10L1, MPZ, MSH2, MTMR4, MYO7A, MYOD1, NCBP3, NCOR1, NDE1, NDUFC1, NECAP1, NFKBIA, NHERF1, NLGN1, NLRC4, NME8, NPAS1, NR1H4, NR4A1, NSF, NSG1, NUP98, NUTF2, OSBP, OSBPL9, P2RY14, PAFAH1B1, PARP3, PCNA, PDPK1, PEDS1-UBE2V1, PEX7, PHF23, PI3, PKM, PKP2, PLA2G3, PLEKHG6, PLXNB2, PNPLA5, POLR2F, PPARG, PPP1R9B, PPP2R5C, PPP3CC, PRKACA, PRKCH, PSEN1, PSMD14, PTPN1, PTPN21, PYGO2, RAB29, RAB3A, RABEP1, RAD51C, RBM22, RBSN, REST, RFC2, RFFL, RHO, RHOQ, RHOT1, RIPK2, ROCK1, RPA1, RPP25, RPS19, RPTOR, SAMD8, SAR1A, SCARB1, SEMA4C, SERPIND1, SETD6, SFRP1, SGMS1, SLC12A1, SLC1A2, SLC25A17, SLC2A8, SLC35B2, SLC35H1, SLIT3, SNAI1, SNAI2, SNAP23, SNCA, SNRPA, SORBS1, SPAST, SST, STK25, STRN4, SULT2B1, SYT11, TAB2, TACC3, TAS2R5, TAS2R50, TBX21, TDRD12, TDRKH, TERF2, TGFBR3, THPO, TIA1, TRIM21, TRMT6, TRPM7, TRPV4, TSG101, TUBG1, UBE2W, UMPS, USP28, USP48, VPS4B, WNK1, WNT8A, YY1, ZC3H8, ZFAT, ZFYVE16, ZNF207, ZP2

Column: NIHMS1554664-supplement-Sup_DataSet_4.xlsx-GO_PD_FB-Unnamed_17
Genes (256): ABCG2, ABHD17B, ADAM2, ADCY10, AFF4, AGPS, AKR1D1, ANAPC4, ANXA7, APOA1, APOA5, ARHGEF5, ARL3, ATP2B4, BID, CA6, CALCOCO1, CAMK2G, CCAR2, CCL24, CCN1, CCN5, CCNE1, CCP110, CCT6A, CD40, CD74, CD9, CDC23, CEP68, CHIA, CLASP1, CLU, CLUH, CNTN2, CRAT, CRHR1, CRKL, CRY2, CTSH, CYP1B1, DCAF4, DCPS, DCUN1D1, DEK, DLG1, DNAJC10, DNM1L, DNM2, DSC2, DTNBP1, DTX3L, DYNC1I2, DYRK3, EDN1, EFTUD2, EPS15, ERBB3, ERCC1, ERCC2, F7, FAM13B, FBL, FCGR2B, FGFR2, FGFR3, FKBP6, FLT3LG, FOXP1, FZD2, FZD3, GAL, GCM2, GEMIN5, GGA1, GGCX, GLYATL1, GNPAT, GOLGA4, GPAT2, GPI, GRAP2, HDAC4, HGF, HIP1R, HOXD8, HSPA5, HYAL2, ICOSLG, IFT140, IGF1, IL17A, IL36R, IL6R, ILK, IRAK3, ITGA8, JADE2, JMJD6, KANK1, KAT8, KDM4A, KHDRBS1, KIF17, KLHL20, KYAT3, LMNA, LONP2, LRRC14, LRRTM1, LYPLA1, MACROH2A2, MAIP1, MAP2K3, MAP4K5, MAPK1, MAPK3, MAPK8IP3, MAVS, ME1, MEF2A, MEF2C, MKS1, MLH1, MORN4, MSH6, MSTN, MTOR, MYH7B, MYO3A, MYOC, MYOG, NCKAP1L, NFATC4, NFE2L3, NGF, NKX2-1, NLRP1, NME3, NOD2, NR1D1, NR1H4, NRP1, NRXN3, NTRK2, NUP93, OXTR, PDPK1, PDPR, PER2, PIAS4, PIF1, PIP4K2A, PKIA, PLD6, PLEKHB2, PLIN3, PLXNB1, POLD2, POLQ, POLR2D, POLR3H, PPIA, PPM1H, PPP1R12A, PRDX6, PREX2, PRKAG2, PRKAR2A, PRSS3, PTGS1, PTGS2, PUM3, QSOX2, RC3H2, RCAN3, REEP2, REST, RFC3, RFC5, RHOA, RIPK2, RORA, RPH3A, RPTOR, SAA4, SALL1, SCP2, SERPINB1, SF3B2, SH3PXD2A, SHANK3, SHC1, SIRT6, SLC18A1, SLC25A17, SLC25A3, SLC26A8, SLC2A5, SLC6A3, SMARCA5, SMARCE1, SMC1B, SMPD1, SPAG9, SPAST, SPIRE1, SRRT, SSH1, ST3GAL1, STK11, STK17B, STX1B, STX4, STX5, SUMO1, SUN2, SUZ12, SYBU, SYNE2, TAS2R13, TBC1D20, TENT4B, TFRC, TGFB1, TGFB2, TIMM21, TLE2, TMCO6, TNFAIP3, TNIP3, TOP2B, TOR1A, TOX4, TP53I3, TP53INP2, TPR, TRIM37, TSEN54, TSPO, TUBG2, UBE2B, USO1, USP30, VAMP8, VASH1, VCL, VEGFA, VPS35, WDR35, WNT6, XBP1, YEATS2, ZBTB16, ZNF451, ZNF536

Column: NIHMS1554664-supplement-Sup_DataSet_4.xlsx-GO_PD_FB-Unnamed_18
Genes (253): ABCG2, ACACB, ACOT8, ACTB, ADORA1, ADRB1, AGT, AKR1B1, ALAS1, AOAH, AP5M1, APOA4, APOE, APOF, AQP3, ARHGAP15, ARHGAP31, ARL3, ASPM, ATG14, ATXN1, AVPR1A, B4GALT1, BAG4, BASP1, BBS9, BMP2, BPIFB1, BRCA1, BRINP1, CA9, CACTIN, CADPS2, CAMK2G, CASP8, CAT, CAV1, CCNK, CD40, CD59, CDC5L, CDKN2C, CEP152, CHD8, CHORDC1, CIB1, CMA1, COMT, COQ3, CPNE6, CSK, CTNNA2, DAZAP1, DBH, DCAF10, DCN, DEGS2, DESI2, DGKQ, DNAJA1, DNAJB12, DSG3, DTNBP1, DYNC1I2, EDN1, EIF2B5, ENO1, EPHX2, EZH1, EZH2, FBXL19, FBXW11, FCER2, FECH, FGFR1, FKBP1B, FXN, GAB2, GABRG2, GATA3, GBA1, GCK, GEMIN5, GGA1, GGA2, GLRA1, GRAP2, HDAC9, HES1, HGF, HIKESHI, HINFP, HIPK2, HIPK3, HPCA, HRC, HSP90AA1, HSPA5, HYAL2, IFT27, IGF1, IL17F, INHBA, INPP5A, INS, IQCE, ISL1, ITGA8, KAT2A, KAT2B, KAT6B, KCNAB2, KIF22, KIF26A, KIF3C, KIFC3, KIT, KLF5, KPNA1, LAT, LCP2, LETM2, LIF, LRP2, LTBP4, MAP2, MAPK1, MAPK8IP2, MAPKAP1, MAPRE3, MEN1, MET, MOV10L1, MRE11, MUL1, MVB12B, NCF2, NCOR2, NDUFS7, NELL1, NETO1, NFKBID, NLRP2, NME4, NOD1, NOS1, NPC1, NPC2, NPNT, NR5A2, NRXN3, NSUN2, NTRK2, NTSR1, NUCKS1, NUMBL, NUP133, OSBPL8, P2RX7, PAM, PARP1, PCGF3, PFKP, PFN2, PICALM, PIK3C2A, PIK3CB, PITPNM1, PIWIL2, PKD2, PKN1, PLAA, PLAUR, PON2, PON3, PPAN-P2RY11, PPFIA1, PPM1F, PPP2R1A, PPP2R5D, PPP3CA, PPP3CB, PRDM1, PTGER2, PTPN23, PYGL, RAB3A, RAD51C, RBP4, RC3H2, REEP2, RFC5, RNF14, RNF4, RNH1, ROPN1L, RPS6KB1, SDF2L1, SEC24B, SENP1, SENP2, SERPINE1, SETD1A, SF3B2, SLA2, SLC12A2, SLC1A3, SLC1A4, SLC32A1, SLC39A13, SLC66A1, SLC7A9, SNX14, SNX15, SPA17, SPAM1, SPATA22, SPOCK1, STX1B, STX4, SUN2, SUPT6H, SYBU, SYNE2, TACR3, TAL1, TAS2R40, TDRKH, TERF1, TGFB2, THBS1, THRB, TIGAR, TLR6, TOLLIP, TP53BP1, TRA2B, TRIM16, TRIM9, TRPM7, TTC19, TXNDC12, UBE2B, UBE2Q1, UBE4B, UNG, UNKL, USP36, UXS1, WWTR1, YWHAZ, ZFP36L1, ZFYVE27
